Paper: PMC12803532
Gene lists read by software from the paper's tables and supplementary files (Rummagene). Names were converted to human gene symbols, whatever the organism studied; row order is not kept.

Column: EJHF-27-2906-s001.docx-14-Protein; EJHF-27-2906-s001.docx-14-Ensembl_gene_ID
Genes (8): ALB, CD200, ENG, FGFBP1, IGF1R, LIFR, MFAP4, VASN
